Paper: PMC10182407
Source: Rummagene, which extracts columns of genes from supplementary tables. Genes are given as human symbols even where the study used another organism, and not in the table's order.

Column: v1.xml-Table_1-Target
Genes (5): ALK, BRAF, CD274, EGFR, ROS1
